Paper: PMC6337789
Gene lists read by software from the paper's tables and supplementary files (Rummagene). Names were converted to human gene symbols, whatever the organism studied; row order is not kept.

Column: 12872_2018_982_MOESM1_ESM.xlsx-differential_proteins-Unnamed_1
Caption: KD, we simulated HCAECs with serum from KD patients to mimic microenvironment of KD [9–**1**]  Table S1. Phosphorylated proteins identified in HCAECs of KD, The entire dataset of 233 identified unique phosphopeptides. (XLSX 37 kb)
Genes (75): ERMP1, SCLY, CAP1, ZNF185, MAST2, NCK1, DDX3X, PUM1, TPR, PAK2, NPDC1, UBR5, CAAP1, TMOD3, ASCC3, ZBTB3, GSDMD, PI4KB, PEA15, ADRM1, STRN, INF2, BET1, NELFB, APOL1, TOP2B, HSPB1, TACC2, BRAP, DDX17, RSRC2, EMD, ERCC5, BCR, RTN1, FBXL2, FYCO1, CD2AP, CMIP, JPT1, MYO1C, PML, CD44, PKD2, SPAST, VAT1, ESF1, RPS6, MCM2, DDX54, ATN1, RING1, KLF16, SRSF4, ITIH2, NAA30, WFS1, TCF20, LEMD2, CHMP3, AP1S1, NUCLEOLIN, DIP2B, WDR3, CSRP1, ABL1, NUP98, TAF7, MAPK1, ICAM1, MED26, WWP2, CALD1, ACSL4, CSDE1
